Source: Rummagene, which extracts columns of genes from supplementary tables. Genes are given as human symbols even where the study used another organism, and not in the table's order.

Genes (13): ALPG ALPI ALPP CTCF DHRS3 GDPD5 QSOX2 RASA3 SLC6A12 SLCO2A1 TACSTD2 TEX19 TSKU
Column: media-1.pdf-175-GENE_NAME

Paper: PMC11195280
